Source: Rummagene, which extracts columns of genes from supplementary tables. Genes are given as human symbols even where the study used another organism, and not in the table's order.

Genes (6): BAG6, C6orf47, GPANK1, PRB3, MSH5, CLIC1
Column: ao5c07827.nxml-1-sample; ao5c07827.nxml-2-sample; ao5c07827.nxml-3-sample; ao5c07827_si_001.pdf-0-Unnamed_0; ao5c07827_si_001.pdf-1-Unnamed_0; and 3 more

Paper: PMC12529379
